Gene lists read by software from the paper's tables and supplementary files (Rummagene). Names were converted to human gene symbols, whatever the organism studied; row order is not kept.

Genes (11): BBS9, C12orf57, C2, C3, C4A, C5, C6, C7, C9, PLAC8, SUPT20H
Column: 41598_2021_84637_MOESM1_ESM.docx-0-Structure
Caption: complex, the contact residues at the interface of antibody and antigen were selected (Fig. **S3**)  Supplementary Information 1

Paper: PMC7970853
